Paper: PMC12622715
Gene lists read by software from the paper's tables and supplementary files (Rummagene). Names were converted to human gene symbols, whatever the organism studied; row order is not kept.

Column: medi-104-e45590-s002.xlsx-Sheet5-Unnamed_25
Genes (133): ABCG5 ACOT11 ARHGAP26 BAHCC1 BHLHE23 BSPRY BUD13 C1GALT1 C1orf167 CAP1 CCDC71L CCDC90B CD109 CD300LD CDKN1A CEACAM16 CETP CFAP276 CHRNB4 COL4A1 COL4A2 CORO6 CST1 CTNNA3 CTRB2 CUBN CUX2 DENND5B DOCK5 DOK7 EDNRA EFCAB13 EFNA5 EHBP1 ELAPOR1 EPHA7 EYA4 FBXO8 FGD6 FNDC1 FOCAD FOXL1 GMDS GPR149 GUCY1A1 HDAC9 HDGFL1 HHIPL1 HIC1 HS3ST3B1 HTRA1 IFIH1 IGFBP3 INPP5B ITCH JCAD KCNH2 LIMCH1 LIPA LIPG LPL LRFN5 LYZL1 MACC1 MAD2L1 MARCHF5 MAS1 MAT2A MBNL1 MIA3 MIMS2 MRPL46 MTAP MYO1A MYOZ2 NAV1 NDE1 NOP58 NOX3 NPAP1 NPAS4 OSR1 PDE8A PDGFD PHACTR1 PKHD1 PLEK2 PLPP3 PLXNC1 PPIL4 PRDM16 PSD2 PTPRN2 RAI1 RFTN1 RPL10L RPS10 RPS6KA1 SECISBP2L SFTPC SLCO1C1 SMAD3 SMUG1 SNCAIP SPC24 SPIN1 SSBP3 SURF6 TAAR6 TCF21 TCF7L1 TEX44 TGM2 TMED1 TNFRSF11A TNFSF10 TNIK TRIB1 TSEN15 TTC29 TTC32 TTC39A VGLL4 VRK2 XRCC1 ZC3H11B ZEB2 ZFP36L2 ZNF100 ZNF143 ZNF32 ZNF827 ZSWIM6

Column: medi-104-e45590-s002.xlsx-Sheet6-Unnamed_25
Genes (77): ABCC4 ACTR3B ADCYAP1 ADRA1A ANKRD11 ART3 ATG7 ATP1B1 BABAM2 BBS9 BICC1 BTAF1 C4orf51 CCDC13 CDKN1A CNTNAP5 CRX CSMD1 CST1 CUX2 DLGAP4 EDNRA EPHA7 EPHX2 FGF6 FLT3 FRA10AC1 GDNF HDAC9 HIPK2 HLA-DRA IFT74 IGF2R IREB2 ITGA1 KBTBD12 KCNH5 KDM4C KPLCE LAMA4 LPA LRATD2 LRP1B LY86 MACC1 MARCHF11 MC3R MDFIC MIMS2 MMP1 MRPL46 MTAP NEDD1 NFAT5 NOS3 NR2F2 PCGF5 PCLO PHACTR1 PLPP3 PNKD PRAG1 RASA2 RLBP1 SATB1 SCAND3 SGCD SH3PXD2A SNX29 TCF7L1 TIMM29 TRIB1 TTC32 U2AF2 USP53 VCL ZNF236

Column: medi-104-e45590-s002.xlsx-Sheet7-Unnamed_25
Genes (75): ABCA13 ADCYAP1 ADRA2A ALDH1A1 ALG10 BCL2 C4orf51 C9orf57 CAMK1G CCHCR1 CCT5 CFAP20 CHRNA4 CUX2 CYB5B DHRS2 DOCK2 EDNRA EPHX2 ERI1 FERRY3 FRA10AC1 FTMT GABRR2 H3C8 HAPSTR1 HDAC9 HLA-DQA1 HLA-DRA IDE IGF2R IREB2 KBTBD12 KCNIP4 KCNS3 LDHB LPA LY86 MEOX1 MEST MMP1 NCAM2 NCKAP5 OSR1 PCLO PHACTR1 PLCL2 PLPP3 PNKD POGZ PROK2 PRPS1L1 RASA2 RPL10L SATB1 SELENOV SGK1 SIX3 SLCO1B1 SMARCA4 SMOC1 SNX29 SUDS3 SYT16 TBC1D21 TCF7L1 TGS1 TMEM26 TRIB1 TSHZ2 TTC29 VANGL1 ZBBX ZNF236 ZNF624
